Source: Rummagene, which extracts columns of genes from supplementary tables. Genes are given as human symbols even where the study used another organism, and not in the table's order.

Genes (9): VIM, RPS26, CDH1, SNAI1, SNAI2, ZEB1, HMOX1, EPCAM, SERPINE1
Column: pnas.2521491123.sapp.pdf-87-Gene

Paper: PMC13213942
